Gene lists read by software from the paper's tables and supplementary files (Rummagene). Names were converted to human gene symbols, whatever the organism studied; row order is not kept.

Genes (1928): AASS, AATF, ABCA1, ABCA2, ABCA7, ABCB9, ABCC2, ABCC8, ABHD11, ABHD14B, ABHD16A, ABHD4, ABI3BP, ABRACL, ACACB, ACAD10, ACADS, ACADVL, ACAP3, ACAT1, ACBD4, ACBD6, ACCS, ACOT2, ACP3, ACSL3, ACSL6, ACSS2, ACTB, ACTL6A, ACTR1A, ACTR5, ACVR1C, ACVRL1, ACY1, ADAM11, ADAM12, ADAM23, ADAM32, ADAMTS1, ADAMTS13, ADAMTS18, ADAMTS5, ADAMTS7, ADAP1, ADAT1, ADAT2, ADD3, ADGRA2, ADGRL2, ADIPOR1, ADIPOR2, ADM, ADO, ADPRH, ADRB2, ADSS2, AFF1, AFF3, AGER, AGRN, AGTR1, AK3, AKAP7, AKAP8L, AKR1A1, AKR1C2, AKR1C3, AKR7A2, AKT1S1, ALDH1A1, ALDH1A3, ALDH1L1, ALDH3B1, ALDH6A1, ALDH7A1, ALDOC, ALG10B, ALG12, ALG13, ALOX5, ALX1, AMBN, AMDHD2, AMH, AMMECR1, AMOTL2, ANAPC13, ANG, ANGPT1, ANK2, ANKMY1, ANKRD16, ANKRD24, ANKRD26, ANKRD29, ANKRD36, ANKRD36B, ANKRD50, ANP32B, ANTKMT, ANTXR1, ANXA1, ANXA2, ANXA4, AOC2, AOC3, AP1M2, AP1S3, AP2S1, AP5Z1, APBA1, APBB3, APEH, APH1B, APLP2, APMAP, APOE, APOL2, APOLD1, APP, APPL2, APRT, AQP3, AQP4, ARGLU1, ARHGAP1, ARHGAP20, ARHGAP24, ARHGAP4, ARHGEF17, ARHGEF5, ARID5B, ARK2N, ARL10, ARL2, ARL2BP, ARL6IP1, ARMC5, ARNT2, ARSA, ARSJ, ARSL, ARTN, AS3MT, ASAP1, ASAP2, ASAP3, ASIC1, ASL, ASPH, ASS1, ASTN1, ATAD5, ATAT1, ATE1, ATF7IP, ATG10, ATG16L2, ATG3, ATG9A, ATL1, ATM, ATP13A1, ATP1B2, ATP6V0A1, ATP6V0C, ATP6V0E1, ATP6V1A, ATP6V1B2, ATP7A, ATP8A2, ATP9A, ATRX, ATXN10, ATXN7, B3GALNT1, B3GAT3, B3GNT3, B3GNT8, B4GALT4, B4GALT5, B4GALT7, BACH2, BAD, BAG3, BAIAP2L2, BAK1, BASP1, BBS1, BBS2, BCAM, BCAR1, BCAS4, BCAT2, BCHE, BCL10, BCL7C, BCLAF1, BCLAF3, BECN1, BEX1, BEX5, BHLHE40, BICC1, BICD1, BICDL1, BICRAL, BLVRA, BMAL2, BMP3, BMP8A, BMPER, BMPR2, BNC1, BPGM, BRD4, BRME1, BROX, BRSK1, BTBD19, BTN2A1, BTNL9, BUD23, C11orf96, C12orf57, C17orf75, C19orf81, C1GALT1, C1R, C1RL, C20orf204, C21orf58, C22orf39, C3orf62, C3orf80, C5, C5orf63, C6orf141, C8orf33, CACNA1G, CACNB3, CACNB4, CACNG7, CACNG8, CADM1, CALCB, CALCOCO1, CALCRL, CAMK2G, CAMKMT, CAND1, CANT1, CAP2, CAPN7, CAPRIN2, CARD6, CASP2, CASP8, CASZ1, CATSPER2, CATSPERG, CAV1, CAVIN1, CAVIN4, CBFB, CBLN1, CBS, CBX3, CBX6, CCDC136, CCDC14, CCDC150, CCDC159, CCDC163, CCDC18, CCDC28A, CCDC40, CCDC57, CCDC59, CCDC61, CCDC78, CCDC88A, CCN1, CCNA1, CCNB1IP1, CCND3, CCNH, CCNJL, CCNL2, CCR10, CCR6, CCS, CCSAP, CD151, CD24, CD274, CD34, CD81, CDC25A, CDC27, CDC34, CDC40, CDC42BPB, CDC5L, CDCA7, CDCP1, CDH11, CDH15, CDIPT, CDK16, CDK17, CDK5RAP3, CDKN3, CEBPG, CEL, CELF3, CELF4, CELF5, CELSR1, CELSR3, CEMP1, CENPM, CENPV, CEP15, CEP162, CEP78, CERS2, CERS4, CERS5, CFAP44, CFAP69, CFD, CFDP1, CFH, CFHR1, CGA, CHEK2, CHFR, CHGB, CHMP4A, CHN1, CHODL, CHPT1, CHST8, CHSY1, CHTF18, CINP, CKMT1A, CKMT1B, CKS1B, CLEC11A, CLEC2D, CLEC4F, CLIC4, CLIC5, CLIP3, CLK2, CLN6, CLPB, CLTCL1, CLU, CLVS2, CMPK1, CMTM3, CNNM3, CNOT6, CNTN1, COCH, COG2, COL18A1, COL26A1, COL27A1, COL2A1, COL3A1, COL4A3, COL4A5, COL4A6, COL5A2, COL6A1, COL6A2, COL7A1, COLEC12, COMMD4, COMTD1, COPS7A, COQ4, COQ6, CORO1C, CORO2A, COX6A1, CPEB3, CPLX1, CPNE4, CPNE7, CPPED1, CR2, CRABP2, CRADD, CRAT, CREB5, CREBL2, CRTC1, CRYBG2, CS, CSK, CSTF2, CTDSP2, CTH, CTPS1, CTSF, CUL9, CUX2, CXCL12, CXCL16, CXCL8, CXXC1, CXorf38, CYB5A, CYBRD1, CYFIP2, CYP26A1, CYP27A1, CYP27C1, CYP2D7, CYP4F22, CYP4X1, CYTH2, DACH1, DAG1, DAPK1, DAZAP1, DBNL, DBX2, DCAF10, DCAF12, DCAF8, DCHS1, DCN, DCUN1D4, DCXR, DDB2, DDHD2, DDIT4, DDIT4L, DDX19B, DDX25, DDX47, DDX60, DECR2, DEDD2, DEGS2, DENND2A, DENND4B, DENND5B, DENND6B, DESI1, DFFA, DGLUCY, DHRS11, DHRS2, DHTKD1, DHX33, DICER1, DIP2C, DIRAS1, DISP2, DKK3, DLGAP3, DLX3, DLX5, DMAC2, DMD, DMTF1, DMTN, DMXL2, DNAAF10, DNAAF3, DNAH1, DNAJB4, DNAJC16, DNAJC22, DNAJC8, DNMT3B, DNPH1, DOCK11, DOCK4, DPF1, DPH6, DPM1, DPM2, DPP3, DPP4, DPP7, DPY19L2, DPY19L3, DPY19L4, DPYSL3, DRP2, DTNB, DUS1L, DUSP12, DUSP9, DYNC1I1, DYNC1LI2, DYNC2LI1, DYNLL2, DYNLT2B, DYRK3, E2F2, E2F8, EBF2, EBF4, ECHDC2, ECI1, ECSIT, EDC3, EDEM1, EEF2K, EFCAB13, EFCAB3, EFHC1, EFNA2, EFNB2, EFNB3, EFTUD2, EGFL7, EGLN3, EGR1, EGR3, EHD2, EIF2D, EIF3B, EIF3K, EIF4EBP2, ELAVL2, ELF4, ELMO3, ELMOD3, ELOVL7, ELP2, ELP5, EME2, EMID1, EMP2, EMP3, ENC1, ENTPD5, EOMES, EPCAM, EPHA3, EPHB6, EPHX2, ERBB4, ERI1, ERICH1, ERLIN2, ERN1, ERO1B, ERV3-1, ESD, ETFDH, ETFRF1, ETHE1, ETNK2, ETV1, ETV4, ETV5, ETV7, EVA1C, EVL, EWSR1, EXD3, EXOC1, FAAP100, FADS3, FAH, FAHD2A, FAM111A, FAM114A1, FAM117B, FAM124A, FAM131B, FAM135A, FAM149B1, FAM174B, FAM181B, FAM43B, FAM50B, FAM78A, FAM86B1, FANCC, FANCD2, FARP1, FAT3, FBF1, FBLN5, FBN3, FBXO10, FBXO17, FBXO27, FBXO4, FBXO41, FBXO6, FBXW8, FDXR, FECH, FGF23, FGF9, FHIP1A, FHL1, FIBP, FIGNL1, FKBP1B, FLNA, FLRT2, FLVCR1, FMNL2, FN1, FNDC3A, FNIP2, FOSB, FOXA2, FOXA3, FPGS, FREM2, FRK, FRMD6, FSTL4, FTSJ1, FUBP1, FUNDC2, FUOM, FURIN, FZD10, FZD4, G2E3, GAA, GABBR1, GABBR2, GABPB2, GABRD, GADD45B, GAK, GAL3ST1, GALE, GALNS, GALNT12, GALNT3, GALNT7, GALT, GAP43, GAR1, GAREM1, GARNL3, GAS1, GAS2L1, GAS6, GASK1B, GATD1, GBE1, GCA, GCC2, GCH1, GCSH, GDAP1, GDF1, GDF10, GDF11, GDF15, GFI1, GFUS, GID8, GINS1, GIPC1, GIPR, GJA3, GJB2, GK5, GLB1L, GLB1L3, GLCCI1, GLG1, GLYR1, GMFB, GNA11, GNAO1, GNG11, GNG7, GOLGA8A, GOLGA8B, GP1BA, GPAA1, GPC2, GPC3, GPD2, GPM6B, GPR137C, GPR155, GPR37, GPR50, GPR85, GPRC5C, GPRIN1, GPT, GRAMD1C, GRB10, GREB1L, GRHPR, GSDMB, GSDME, GSK3A, GSPT1, GSS, GSTK1, GSTZ1, GUSB, H1-2, H2BC21, H6PD, HACD1, HACL1, HADH, HAGHL, HAP1, HAPLN3, HAUS2, HAUS4, HAUS8, HBEGF, HCN2, HDAC3, HDAC6, HDDC2, HDGFL3, HEMK1, HEMK2, HERC6, HES4, HES5, HEXA, HEYL, HFM1, HIBCH, HIF1A, HINT1, HIPK3, HLA-DMB, HLA-DOA, HLA-DQB1, HLA-DRA, HLA-DRB5, HMCES, HMG20B, HMGB1, HMGCLL1, HMGN1, HNRNPU, HOMEZ, HOXA10, HOXA13, HOXA3, HOXB3, HOXB4, HOXC11, HOXC8, HOXD3, HP1BP3, HPCAL4, HPS1, HSD11B1L, HSD17B10, HSD17B14, HSD17B7, HSD17B8, HSF4, HSPA12A, HSPA14, HSPB8, HSPG2, HTR1D, HTRA1, HTRA3, ICAM5, ID1, ID2, IDH1, IDUA, IFI16, IFI27L1, IFI27L2, IFI44L, IFIH1, IFT172, IFT22, IFT38, IFT80, IGF2BP3, IGFBP5, IGFBPL1, IL11, IL13RA1, IL15, IL18, ILDR2, IMMP2L, IMPACT, IMPDH1, INA, INAFM1, ING3, INHBB, INTS11, INTS13, INTS3, INTS5, INTS6, INTU, IPO4, IQCB1, IQCJ-SCHIP1, IQGAP2, IRF5, IRF6, IRF8, IRX6, ISCU, ISL1, IST1, ISYNA1, ITGA3, ITGA8, ITGB4, ITIH4, ITPK1, ITPR1, IVD, IVNS1ABP, IZUMO4, JAG1, JAK3, JAKMIP1, JDP2, JPT1, JRKL, JUN, JUNB, KAT2B, KCNAB3, KCNC3, KCNH2, KCNIP4, KCNJ12, KCNJ4, KCNQ5, KCNS3, KCTD10, KCTD12, KCTD13, KCTD17, KCTD2, KDELR1, KDF1, KDM1B, KDM4D, KDM7A, KEAP1, KHDC4, KIAA0319, KIAA1191, KIAA1586, KIF17, KIF1A, KIF3A, KIF5C, KIFC2, KLF13, KLF15, KLF3, KLHDC2, KLHDC9, KLHL15, KLHL22, KLRC2, KLRG2, KMT5A, KMT5C, KNDC1, KPNA4, KRCC1, KREMEN2, KRT19, KRT222, KRTAP19-1, KYAT1, L3HYPDH, L3MBTL1, LAMA5, LAMB2, LAMC3, LAPTM4A, LARGE1, LATS1, LATS2, LBR, LCOR, LCP1, LENG8, LGALS1, LGALSL, LGR5, LHPP, LIAT1, LIG1, LIG4, LIMCH1, LIPH, LIX1L, LMAN2, LMBR1, LMCD1, LMF1, LMX1B, LRATD1, LRIT3, LRP1B, LRRC28, LRRC34, LRRC37A2, LRRIQ1, LSAMP, LSS, LTB4R, LTBP2, LTK, LUC7L3, LUM, LYL1, LYSET, LYSMD4, MACROD1, MAGEH1, MAMDC4, MAN2B1, MAN2B2, MAN2C1, MANEAL, MAOB, MAP1LC3B, MAP1S, MAP2, MAP3K7, MAP3K8, MAP3K9, MAP4K1, MAP7D1, MAPK13, MAPK15, MAPK3, MAPK8IP2, MAPKAPK2, MARCHF1, MARCHF8, MARK2, MARVELD3, MAT2A, MATCAP1, MBTD1, MCCC1, MCOLN2, MCOLN3, MDFIC, MDM2, MECR, MED10, MED18, MEF2A, MEGF6, MELTF, METTL16, METTL22, MEX3B, MFGE8, MGAT5B, MGST2, MICAL1, MICALL2, MICB, MICU2, MICU3, MIEN1, MIER2, MIMS2, MINDY3, MKI67, MKRN1, MKX, MLXIPL, MLYCD, MME, MMP2, MMP23B, MMP25, MOCS2, MORC4, MORN1, MORN4, MOSMO, MPND, MPPED2, MPZL3, MRAP2, MRC2, MRI1, MRM1, MROH1, MRPL1, MRPL10, MRPL50, MSANTD2, MSH5, MSMO1, MST1, MSTN, MT1F, MT2A, MTA1, MTARC1, MTCL3, MTG1, MTHFD2, MTHFD2L, MTIF2, MTLN, MTMR3, MTOR, MTSS2, MTX3, MVD, MXD1, MXRA8, MYO15B, MYO19, MYO5C, MYOM2, MYORG, MYOT, MZF1, N4BP2, NAA10, NAAA, NABP1, NABP2, NACC1, NADSYN1, NAGA, NAGLU, NAP1L2, NAP1L3, NAPB, NAPRT, NBEAL2, NCALD, NCKAP1, NCKIPSD, NDUFS5, NDUFV1, NECAB2, NECAB3, NECTIN1, NEIL1, NEIL2, NEK1, NEK3, NEK9, NELL1, NELL2, NEMP1, NETO2, NEURL1, NEURL1B, NFASC, NFATC2IP, NFKB2, NFKBIA, NGDN, NGFR, NHEJ1, NHERF2, NHLH1, NHLRC3, NICN1, NIN, NIPAL3, NIPSNAP2, NISCH, NKX2-5, NLRX1, NMNAT1, NMNAT2, NOG, NOL4, NOP53, NOXA1, NOXRED1, NPAS1, NPDC1, NPL, NPTX2, NR1H2, NR2C1, NR2F1, NR4A1, NRBP2, NRN1, NRXN2, NSA2, NSMF, NT5DC3, NT5M, NTS, NUAK2, NUDT13, NUDT14, NUDT9, NUP54, NUP58, NUPR1, NYAP1, NYNRIN, OAF, OARD1, ODAD3, OGDHL, OPHN1, OPRL1, ORC1, ORC2, OSBP2, OSBPL5, OSGEP, OSTM1, OVGP1, OXCT1, OXGR1, P2RX2, P3H4, P4HTM, PABPC1L, PACSIN1, PAGR1, PAIP2B, PALM, PAMR1, PAN2, PANX2, PAOX, PAPLN, PAPSS1, PAQR3, PAQR6, PARD6A, PARG, PARL, PARM1, PATL1, PBX3, PCCB, PCDH1, PCDH11X, PCDH20, PCDH9, PCED1A, PCID2, PCIF1, PCNX2, PCTP, PCYT2, PDE10A, PDE3B, PDE5A, PDE9A, PDGFC, PDIA2, PDK1, PDLIM5, PDRG1, PER3, PEX16, PEX6, PFKFB2, PFKFB4, PGAM1, PGAP1, PGBD5, PGGHG, PGLS, PGM5, PGRMC1, PHACTR2, PHC2, PHF19, PHF20, PHF20L1, PHF21B, PHF7, PHKA2, PHTF1, PI4KA, PIAS4, PIGL, PIGQ, PIGT, PIGU, PIGZ, PIK3AP1, PIK3C2A, PIK3CB, PIK3R2, PIK3R5, PIKFYVE, PILRB, PIP4P2, PITHD1, PITPNA, PITX1, PKD2, PLA2G4A, PLAC1, PLAGL2, PLBD1, PLCB3, PLCG1, PLCG2, PLEK2, PLEKHA2, PLEKHA8, PLEKHB1, PLEKHB2, PLEKHG6, PLEKHJ1, PLEKHM3, PLGRKT, PLK2, PLPPR3, PLPPR4, PLSCR4, PLXNA3, PMAIP1, PMEL, PMP22, PNISR, PNKP, PNMA2, PNP, PNPLA7, PNRC1, PODXL, POLDIP3, POLR2H, POLR2J3, POLR3G, POM121C, POMGNT1, POMK, PON2, POP5, POSTN, PPARA, PPM1J, PPOX, PPP1R11, PPP1R12C, PPP1R14C, PPP1R1C, PPP1R2, PPP1R3C, PPP1R3E, PPP2R1A, PPP2R3A, PPP2R3C, PPP3CB, PPT1, PRAF2, PRICKLE4, PRKAA1, PRKAA2, PRKACA, PRKAG2, PRKAR2B, PRKCH, PRKCQ, PRKG2, PRMT6, PROCA1, PROCR, PROSER2, PRP4K, PRPF4, PRPF8, PRPS1, PRR13, PRR15, PRR22, PRR3, PRRG2, PRSS23, PRSS35, PRSS8, PRTG, PRUNE2, PSAT1, PSKH1, PSMB10, PSMB6, PSMB9, PSMD11, PSMG4, PSPC1, PTDSS2, PTGES, PTGR1, PTGS1, PTGS2, PTK2B, PTP4A2, PTPA, PTPDC1, PTPN13, PTPN18, PTPRB, PTPRG, PTPRJ, PTPRK, PTPRM, PTPRS, PTRH1, PUDP, PWWP3B, PXMP2, PYGL, QKI, QPCTL, QSOX2, QTGAL, R3HDM2, RAB10, RAB11FIP5, RAB21, RAB26, RAB27A, RAB39A, RAB3IP, RABGGTB, RABL3, RAD52, RAI2, RALA, RALGPS1, RAP1A, RAP1GAP2, RAP2A, RAP2C, RAPGEF1, RAPGEF3, RAPGEFL1, RARB, RASA4, RASL10B, RASSF6, RASSF8, RAVER1, RBCK1, RBFA, RBL2, RBM22, RBM3, RBM39, RBM43, RBM45, RBM47, RBM5, RCC2, RCN2, RCN3, RETREG1, REV3L, REX1BD, RFX6, RFXAP, RGL4, RGMB, RGS12, RGS2, RGS4, RHBDD2, RHBDL3, RHOC, RHOG, RHOQ, RHPN1, RIGI, RIMKLA, RIMS4, RINL, RIOX1, RMND5B, RNASE4, RNASEH1, RNF11, RNF121, RNF4, ROBO2, RPAP1, RPGR, RPIA, RPS9, RPSA, RRH, RSAD1, RSRC2, RSRP1, RSU1, RTN4, RUNX3, RUSF1, RXRA, S100A11, S100P, S1PR3, SACK1B, SAMD9, SAMHD1, SAR1A, SAR1B, SCARB1, SCD, SCD5, SCML1, SCN2A, SCN3A, SCN3B, SCN4B, SCN9A, SCNN1D, SCRN3, SCUBE1, SCUBE2, SCUBE3, SDHD, SEC31B, SECISBP2, SELL, SEMA3D, SEMA3E, SEMA4A, SEMA6C, SEPTIN3, SERINC5, SERPINB9, SESN3, SETD1A, SETD1B, SEZ6L2, SF3B6, SFN, SFPQ, SFXN2, SGCE, SGK1, SGMS2, SGPL1, SH2D3A, SH2D3C, SH2D5, SH3BGR, SH3GL1, SH3GLB2, SH3PXD2A, SHANK2, SHARPIN, SHC2, SHISA2, SHISA9, SHKBP1, SHMT2, SIRT5, SKIC8, SLAIN1, SLC12A9, SLC16A3, SLC16A4, SLC16A6, SLC16A8, SLC19A3, SLC22A17, SLC22A31, SLC22A5, SLC24A1, SLC25A10, SLC25A11, SLC25A16, SLC25A22, SLC25A27, SLC25A29, SLC25A30, SLC25A34, SLC25A37, SLC25A44, SLC27A1, SLC27A6, SLC29A3, SLC2A10, SLC2A12, SLC2A13, SLC2A4, SLC30A1, SLC30A2, SLC30A7, SLC33A1, SLC35A3, SLC35B4, SLC35E2B, SLC35G2, SLC37A3, SLC37A4, SLC38A10, SLC38A2, SLC38A6, SLC39A14, SLC39A4, SLC39A7, SLC40A1, SLC43A1, SLC44A1, SLC44A5, SLC45A1, SLC46A3, SLC60A2, SLC67A1, SLC68A1, SLC6A16, SLC6A17, SLC7A11, SLC7A8, SLC9A1, SLC9A5, SLC9A9, SLCO3A1, SLCO4C1, SLFN5, SLITRK6, SMCO4, SMDT1, SMIM11, SMIM3, SMIM45, SMN1, SMYD2, SNAP23, SNRPA1, SNX17, SNX18, SNX4, SNX7, SOAT1, SOCS1, SOCS3, SOCS4, SORCS1, SORD, SOSTDC1, SOX21, SOX4, SP100, SP5, SP6, SPAG9, SPARC, SPATA18, SPATA2, SPATA31H1, SPDYE6, SPEF2, SPG11, SPINT1, SPOPL, SPP1, SPPL2B, SPR, SPRED1, SPRY4, SPSB1, SPTSSB, SRCIN1, SRF, SS18, ST6GALNAC3, STAT4, STC2, STEAP1, STING1, STK33, STK35, STK36, STK38L, STMP1, STOX1, STRBP, STUM, STX12, STX16, STX1B, STX2, STXBP2, STXBP4, STYK1, SULF1, SULT2A1, SUMF2, SUMO2, SURF1, SUSD2, SUSD6, SUV39H1, SYCP2L, SYNE1, SYNGAP1, SYP, SYPL1, SYT1, SYT11, SYT13, SYT6, SYTL1, SZRD1, TAF12, TAF15, TAL1, TATDN2, TBC1D13, TBC1D16, TBC1D19, TBC1D22A, TBC1D25, TBCD, TBCEL, TBKBP1, TBL3, TBX19, TBXA2R, TCAF2, TCAIM, TCEA2, TCF25, TCFL5, TCP10L, TCTA, TCTN1, TDRP, TECPR1, TECTA, TENT2, TERT, TESMIN, TEX261, TFCP2L1, TGFBR3, TGM1, TGM2, THAP6, THBD, THBS1, THEM4, THG1L, THNSL1, THOC2, THRA, THSD1, TIGD1, TIGD4, TIGD7, TIMMDC1, TINCR, TK2, TKTL1, TLCD2, TLCD5, TLE2, TLE3, TLE6, TLR1, TLR10, TLX3, TM7SF2, TMBIM4, TMED5, TMED7, TMED8, TMEFF2, TMEM102, TMEM106B, TMEM106C, TMEM108, TMEM11, TMEM120B, TMEM121B, TMEM129, TMEM132A, TMEM141, TMEM143, TMEM145, TMEM14C, TMEM151A, TMEM151B, TMEM161A, TMEM161B, TMEM168, TMEM175, TMEM181, TMEM184B, TMEM198, TMEM218, TMEM231, TMEM242, TMEM245, TMEM260, TMEM268, TMEM31, TMEM35A, TMEM38A, TMEM44, TMEM59L, TMEM63A, TMEM70, TMEM8B, TMPRSS5, TMSB15A, TMTC4, TMX3, TNC, TNFAIP2, TNFRSF13C, TNIK, TNKS2, TNS1, TOP2B, TOR2A, TOX, TP53INP1, TP53INP2, TPD52, TPGS2, TPH1, TPRG1L, TRAF1, TRAF5, TRAF6, TRERF1, TRIAP1, TRIB2, TRIM14, TRIM17, TRIM45, TRIM52, TRIM58, TRIM66, TRIM68, TRIM74, TRIP4, TRMT61B, TRMU, TRNP1, TRPC4, TRPM4, TRPV6, TSC1, TSC22D2, TSC22D3, TSC22D4, TSHZ2, TSKU, TSNAXIP1, TSPAN10, TSPAN11, TSPAN12, TTC12, TTC3, TTF2, TTL, TTYH2, TUBG2, TUBGCP6, TUG1, TXLNA, TXNDC9, TXNRD1, U2AF1, U2AF2, UBAC1, UBE2D1, UBE2E2, UBE2E3, UBE2G2, UBE2L6, UBE2QL1, UBE2W, UBE3A, UBE3B, UBLCP1, UBR7, UBXN11, UFSP2, UGGT2, UGT8, UHMK1, ULBP2, UNC13B, UNC5A, UNC5C, UNC5CL, UNK, UPK3BL1, URM1, USH1G, USP40, USP43, USP46, UST, VAMP2, VAMP3, VANGL1, VARS1, VEGFA, VGF, VGLL4, VIM, VLDLR, VMAC, VPS13A, VPS52, VRK3, VWCE, VWDE, WARS2, WASF2, WDR1, WDR11, WDR13, WDR36, WDR82, WDR90, WFS1, WIPF2, WNT7B, WWC2, WWC3, XK, XKR8, XRCC2, XYLB, YJEFN3, YPEL1, YWHAG, ZBED11, ZBED8, ZBTB1, ZBTB11, ZBTB12, ZBTB18, ZBTB26, ZBTB37, ZBTB45, ZC3H7A, ZDBF2, ZDHHC18, ZDHHC21, ZDHHC7, ZFC3H1, ZFYVE16, ZMAT1, ZMPSTE24, ZNF117, ZNF121, ZNF132, ZNF14, ZNF169, ZNF197, ZNF219, ZNF251, ZNF266, ZNF302, ZNF311, ZNF326, ZNF331, ZNF33B, ZNF385A, ZNF395, ZNF417, ZNF423, ZNF449, ZNF514, ZNF519, ZNF529, ZNF532, ZNF569, ZNF580, ZNF587, ZNF587B, ZNF594, ZNF608, ZNF621, ZNF649, ZNF655, ZNF678, ZNF689, ZNF692, ZNF70, ZNF711, ZNF717, ZNF780B, ZNF782, ZNF83, ZNF84, ZNF841, ZNG1A, ZNG1B, ZYG11B
Column: supp_gkv194_nar-00200-a-2015-File004.xlsx-S3-Unnamed_4
Caption: SUPPLEMENTARY DATA

Genes (932): AASS, ABAT, ABCA7, ABCB8, ABCC10, ABHD11, ABHD3, ABTB1, ACAD10, ACAP3, ACTA2, ACTB, ACTBL2, ADAMTS13, ADAMTS18, ADGRL2, ADIPOR1, ADISSP, ADORA1, ADPRH, AFF1, AGAP6, AGPAT5, AHCYL1, AKAP5, ALPL, AMER1, AMH, AMHR2, AMMECR1, ANGEL2, ANK1, ANKFY1, ANKIB1, ANKRD1, ANKRD12, ANKRD23, ANKRD36, ANKRD36B, ANXA1, AP1S3, AP5Z1, APBB3, APOC1, ARC, ARHGAP33, ARHGEF16, ARHGEF17, ARID5B, ARL2, ARRB1, ARSA, ARSL, ASIC3, ATAT1, ATF3, ATF6B, ATG14, ATG4A, ATL1, ATN1, ATP2B1, ATP6V0E1, ATP6V1A, ATP9A, ATXN1, AUTS2, B3GALNT1, B4GALNT4, BAD, BAHCC1, BAK1, BAMBI, BASP1, BBX, BCL11A, BCL11B, BCL2L11, BDH1, BEX1, BEX5, BICC1, BICDL1, BLNK, BMP8A, BMPER, BMPR1B, BNIP3, BRSK1, BST2, BTG2, BTNL9, C11orf96, C16orf46, C20orf204, C20orf96, C21orf58, C2CD4C, C4orf33, CA2, CACNA1D, CACNA1G, CACNA2D2, CACNA2D3, CADM4, CAMKK1, CAPN15, CAPRIN2, CARD6, CARF, CASD1, CASP8, CASQ1, CAVIN1, CBR3, CBX6, CCDC14, CCDC150, CCDC39, CCDC78, CCDC90B, CCDC9B, CCNB1IP1, CCND3, CCNL2, CCNT2, CCR10, CCSAP, CD24, CDC26, CDC34, CDC42EP1, CDH2, CDIP1, CDIPT, CDK5RAP3, CDKN1A, CDR2L, CELF4, CEMP1, CERK, CERS2, CFAP263, CFAP69, CGA, CGNL1, CHD5, CHLSN, CHST7, CHTF18, CIC, CIRBP, CLASRP, CLCA2, CLEC2D, CLEC4F, CLK2, CMPK1, CMTM3, CMTM4, CNOT7, COL12A1, COL14A1, COL17A1, COL18A1, COL3A1, COL4A3, COL4A4, COL5A1, COQ10B, CPNE7, CPT1B, CRABP2, CREB5, CREBRF, CREBZF, CRLF1, CSK, CSPG5, CSRNP1, CUL5, CUL9, CXCL12, CXCL16, CXCR4, CYB561, CYP1B1, CYP20A1, CYP2D6, CYP2D7, CYP4X1, CYTH2, DCAF6, DCPH1, DCUN1D1, DDX51, DDX55, DDX60L, DENND2B, DEPDC5, DESI1, DGKQ, DHRS2, DHRS7B, DHTKD1, DLL1, DLX1, DMRT3, DNAAF3, DNAH1, DNAJC12, DNMT3A, DOCK4, DOHH, DPCD, DRAM1, DRC8, DRP2, DTX3L, DUSP14, DUSP26, DUSP5, DUSP9, DYNLL2, EBF2, EDC3, EDNRB, EEIG2, EGR1, EGR3, EHBP1L1, EIF4G3, EIF5A2, ELF4, ELOVL6, ELOVL7, EME2, EMP3, ENGASE, EOMES, EPHA4, EPSTI1, ERAP2, ERBB4, ETNK2, ETV1, ETV5, EXPH5, EXTL2, EYA4, EZH1, F12, FAM114A1, FAM131B, FAM162A, FAM219B, FAM43B, FAT3, FAT4, FBF1, FBN1, FBN3, FBXO27, FBXO44, FDXR, FERMT1, FEZ1, FGF13, FGFBP3, FGFR2, FGFR3, FHIP2B, FHL2, FN1, FNBP4, FNIP2, FOS, FOSL1, FOXA3, FOXB1, FOXC1, FOXP2, FRMD5, FRMPD2, FRMPD4, FSTL1, FYCO1, FZD10, FZD4, GABARAPL1, GABBR1, GABPB2, GADD45A, GAL3ST4, GALNT12, GALNT5, GAP43, GAS1, GATA6, GATD1, GBE1, GEM, GEN1, GHRL, GIGYF1, GINS1, GJD3, GLIPR2, GLS2, GLTP, GLYR1, GNAQ, GNG2, GOLGA8A, GOLGA8B, GOLIM4, GPATCH11, GPC2, GPC3, GPR137C, GPR50, GPRC5A, GPT, GSTO2, H2BC21, HAGHL, HBEGF, HCN3, HDAC10, HDAC4, HDAC6, HES1, HES4, HES5, HEY2, HLA-DOA, HMG20B, HMOX1, HNRNPU, HOXA13, HOXA3, HOXA5, HOXB3, HOXB4, HOXB5, HOXB6, HOXC11, HOXD10, HOXD11, HOXD3, HOXD4, HOXD9, HSF4, HSPA1A, HSPB1, HSPB8, ID4, IDH1, IDUA, IFFO1, IFI30, IFI35, IFI44L, IFI6, IFIH1, IFIT1, IFIT2, IFIT3, IFIT5, IFITM1, IGF2BP3, IGFBP3, IGFBP5, IGIP, IGSF8, IL13RA1, IL27RA, IL6R, INA, INPP5D, INPP5E, INSIG1, INTS2, IP6K2, IRF9, ISCU, ISG15, ISL2, ISM1, ITGA2, ITGA8, ITIH4, ITPA, IVD, IZUMO4, JUNB, JUND, KCNA6, KCNE4, KCNJ12, KCNJ4, KCNMA1, KCNQ5, KCNS3, KCTD2, KDELR2, KHDC4, KIF26B, KIFC2, KIT, KLF15, KLF8, KLHL17, KLRG2, KRT222, L3MBTL1, LAMP2, LBR, LCP1, LDHA, LENG8, LGR5, LIMCH1, LIME1, LIMS1, LITAF, LMNA, LONRF1, LOX, LPCAT3, LRATD1, LRCH4, LRIG1, LRP1B, LRRC45, LRRIQ1, LSM2, LTK, LUC7L, LUC7L3, LUM, LYPD1, LYPD6, MAFB, MAFG, MAGEH1, MAGI3, MAK16, MAMDC4, MAML2, MAN2C1, MAP2, MAP3K2, MAP3K8, MAPK13, MARCHF1, MARK2, MATCAP1, MBD6, MCF2, MCOLN3, MDM4, MEGF6, MET, MEX3A, MGAT3, MGAT5, MICALL2, MIDN, MINK1, MLXIPL, MNMIP1, MNT, MOAP1, MOSMO, MROH6, MRPL50, MSANTD2, MSL1, MSRB3, MST1, MTLN, MVB12A, MXRA8, MYBL1, MYH14, MZF1, NAALAD2, NACC1, NAGK, NAGLU, NAIP, NALF2, NAT9, NCALD, NCAM1, NCKAP1, NDOR1, NDRG1, NDUFS3, NECTIN1, NECTIN4, NEFL, NEFM, NEIL1, NETO2, NEURL1B, NFIA, NFIB, NFIC, NFKBID, NGFR, NHLRC3, NHSL1, NINJ1, NIPAL3, NKAIN2, NKX2-5, NKX6-2, NLGN2, NLK, NLRC5, NLRX1, NME3, NME4, NOC4L, NOL4, NOXA1, NPIPB3, NQO1, NR0B1, NR2F1, NR4A3, NRBP2, NRG2, NRN1, NRP1, NRXN3, NSA2, NTM, NUDT10, NUDT11, NUDT19, NYNRIN, OAS1, OAS3, OCA2, ODC1, ONECUT2, OPRD1, OSBPL7, OTUD1, P2RX2, P4HA1, PABPC1L, PAG1, PALM3, PAN2, PANK1, PARP12, PARP14, PARP9, PBX3, PCDH1, PCDH10, PCDH11X, PCDHB13, PCED1A, PCK1, PCMTD1, PCTP, PCYT2, PDGFA, PDGFRA, PDZD4, PER3, PEX5, PFKFB4, PGAP3, PGGHG, PGK1, PGPEP1, PHC2, PHF1, PHLDA1, PHLDA3, PHLDB3, PIEZO1, PIF1, PIGZ, PIH1D1, PIK3AP1, PIK3R1, PILRB, PIP4K2A, PITPNC1, PKD1, PLA2G6, PLAAT3, PLAT, PLCG2, PLCL1, PLD1, PLEKHA1, PLEKHA4, PLEKHG5, PLOD2, PLPP7, PLSCR1, PLXNA2, PMM2, PNISR, PNKP, PNP, POGZ, POU4F1, PPP1R15B, PPP3R1, PPT1, PRKCQ, PRKG2, PRMT6, PROCR, PROSER2, PRP4K, PRRT2, PRSS12, PRSS35, PSTPIP2, PTBP2, PTCH1, PTCH2, PTGES, PTP4A1, PTP4A3, PTPRD, PTPRG, PTPRK, PTX3, PURB, PWWP3B, R3HDM2, RAB1A, RAB26, RAB32, RAB3A, RALA, RALGPS1, RAP2B, RAPGEFL1, RASGEF1B, RASL10B, RASSF3, RBM3, RBM5, RBPMS2, RCCD1, RECQL4, REEP2, RELL1, RGMB, RGS16, RGS4, RHBDL1, RHBDL3, RHD, RHOB, RHOC, RHOT2, RHOU, RHPN1, RIGI, RIMS3, RINL, RMDN2, RNASEL, RNF11, RNPC3, ROBO2, RORA, RPF2, RPRML, RPS27L, RPS6KA2, RSAD2, RSRP1, RTL8A, RTN4, S100A11, S1PR1, SACK1D, SAMD8, SAMD9, SAMHD1, SAT1, SCAI, SCN3B, SCN4B, SCN9A, SCNN1D, SCUBE1, SCUBE3, SDAD1, SDCBP, SDK1, SDSL, SEC24D, SEC31B, SEMA3C, SEMA3D, SEMA6A, SEMA6C, SEMA6D, SENP7, SERINC5, SERP1, SERPINE2, SERTAD1, SERTAD3, SESN2, SF3A2, SF3B5, SF3B6, SFN, SGPL1, SGSM2, SH2D3C, SH3BGR, SH3GL1, SH3GLB2, SH3RF1, SHISA2, SHISA9, SHTN1, SIPA1L2, SIX4, SKIDA1, SLC12A9, SLC15A2, SLC16A14, SLC16A9, SLC18B1, SLC22A31, SLC25A27, SLC25A29, SLC25A32, SLC25A36, SLC25A37, SLC25A44, SLC2A10, SLC2A3, SLC2A4, SLC30A7, SLC35A2, SLC35A4, SLC35G2, SLC39A10, SLC40A1, SLC44A2, SLC4A3, SLC7A11, SLC8A1, SLC9A5, SLCO4C1, SLIRP, SLIT3, SMAD6, SMAD9, SMIM10, SMN1, SMOC1, SNCG, SNX17, SNX18, SOCS2, SORCS1, SOX4, SP100, SP110, SP9, SPARC, SPATA20, SPCS3, SPDYE5, SPDYE6, SPRY4, SRSF8, STAC, STAT1, STMP1, STS, STYX, SUCO, SUGP2, SULT2A1, SWAP70, SYNE3, SYNGAP1, SYNM, SYPL1, TAC1, TAF7L, TAP1, TARBP1, TBPL1, TCAF2, TCEAL7, TCF7L2, TCIM, TCIRG1, TDRP, TECPR1, TEX22, TFAP2A, TFAP2E, TFCP2L1, THBD, THBS3, THSD4, TIAM1, TIGD1, TINCR, TLE2, TLE4, TMCC2, TMEM109, TMEM123, TMEM175, TMEM216, TMEM263, TMEM45A, TMEM8B, TMEM98, TMPRSS2, TMTC2, TNFRSF19, TNNT1, TNRC6B, TOB2, TONSL, TP53I3, TPD52, TPM2, TRIAP1, TRIM14, TRIM22, TRIM52, TRMT9B, TSKU, TSNAXIP1, TSPAN11, TTC14, TUB, TUBGCP6, TWF2, U2AF1, UBASH3B, UBE2L6, UBE3C, UGT8, ULK1, UNC5C, UNKL, UPK3B, UPK3BL1, UPP1, USP2, USP35, USP4, UTRN, VAMP1, VAMP2, VANGL1, VASH2, VAT1, VEGFA, VILL, VIPR1, VLDLR, VMAC, VN1R1, VPS13A, WDR17, WDR5B, WDR62, WDR90, WIPF1, WNT5A, WNT5B, WWC3, XK, XKR8, XPR1, XRCC2, YWHAG, ZBTB1, ZBTB12, ZBTB37, ZBTB7A, ZC3H6, ZCCHC12, ZDHHC21, ZDHHC9, ZFHX3, ZFP36L2, ZGLP1, ZIC2, ZMAT1, ZMIZ2, ZMYND11, ZNF117, ZNF121, ZNF221, ZNF25, ZNF367, ZNF385A, ZNF395, ZNF449, ZNF514, ZNF529, ZNF587, ZNF594, ZNF621, ZNF678, ZNF689, ZNF692, ZNF704, ZNF76, ZNF780B, ZNF83, ZNF841, ZSWIM8
Column: supp_gkv194_nar-00200-a-2015-File004.xlsx-S3-Unnamed_8
Caption: SUPPLEMENTARY DATA

Paper: PMC4402522 (part 2 of 4)
